Paper: PMC11621563
Source: Rummagene, which extracts columns of genes from supplementary tables. Genes are given as human symbols even where the study used another organism, and not in the table's order.

Column: 41467_2024_54877_MOESM1_ESM.pdf-18-Target
Genes (11): CCR7, CD19, CD200, CD4, CD40, CD44, CD69, FCGR1A, LAG3, PTPRC, SELL

Column: 41467_2024_54877_MOESM1_ESM.pdf-22-CD93
Genes (16): CCR6, CD24, CD27, CD274, CD69, CD86, FCGR1A, ICOS, IL7R, ITGAE, NCR1, SLAMF1, TNFRSF18, TNFRSF4, TNFRSF9, VCAM1

Column: 41467_2024_54877_MOESM1_ESM.pdf-24-CD36
Genes (20): BST2, CCR3, CD200R1, CD22, CD38, CD55, CD63, CD68, CD83, CD9, CLEC12A, CLEC9A, CX3CR1, ENTPD1, ESAM, ITGB1, KLRK1, MERTK, TNFRSF25, XCR1

Column: 41467_2024_54877_MOESM1_ESM.pdf-25-TIGIT
Genes (15): BTLA, CD2, CD226, CD34, DLL1, DPP4, ENPP1, FAS, IL4R, ITGA1, JAML, LAMP1, PECAM1, TLR4, TNFRSF14
